Source: Rummagene, which extracts columns of genes from supplementary tables. Genes are given as human symbols even where the study used another organism, and not in the table's order.

Genes (2182): AAK1, AATF, ABCB1, ABHD14B, ABHD17A, ABI1, ABI3, ABLIM1, ABRACL, ACADVL, ACAP2, ACBD6, ACIN1, ACP1, ACSL3, ACTB, ACTG1, ACTN1, ACTN4, ACTR2, ACTR3, ACYP2, ADAM10, ADAM8, ADAR, ADD1, ADD3, ADGRE5, ADGRG1, ADIPOR2, ADK, ADNP, ADRB2, ADRM1, ADSL, ADSS2, AEBP2, AFF1, AFF4, AFTPH, AGAP1, AGO3, AGO4, AGPAT4, AGTPBP1, AGTRAP, AHNAK, AIP, AKAP13, AKAP17A, AKAP9, AKIRIN2, AKNA, AKT3, ALDOA, ALKBH7, ALOX5AP, ALYREF, ANAPC11, ANAPC16, ANK3, ANKIB1, ANKRD10, ANKRD11, ANKRD12, ANKRD17, ANKRD36, ANKRD36C, ANKRD44, ANP32A, ANP32B, ANXA1, ANXA2, ANXA5, ANXA6, AOAH, AP1G1, AP2B1, AP2M1, AP2S1, AP3B1, APBB1IP, APC, APH1A, API5, APMAP, APOBEC3G, APOL6, APRT, AQR, ARAP2, ARB2A, ARF5, ARF6, ARFGEF1, ARHGAP15, ARHGAP25, ARHGAP26, ARHGAP30, ARHGAP9, ARHGDIA, ARHGDIB, ARHGEF3, ARHGEF6, ARHGEF7, ARID1A, ARID1B, ARID2, ARID4A, ARID4B, ARID5B, ARIH1, ARIH2, ARL15, ARL2BP, ARL4C, ARL5A, ARL6IP4, ARL6IP5, ARLN, ARMC8, ARPC1B, ARPC2, ARPC3, ARPC5, ARPC5L, ARRB2, ASCC3, ASH1L, ASXL1, ATAD2B, ATE1, ATF6, ATF7IP, ATF7IP2, ATG16L1, ATG5, ATG7, ATM, ATOSA, ATP11B, ATP1A1, ATP2A3, ATP2B1, ATP2B4, ATP5F1A, ATP5F1C, ATP5F1D, ATP5F1E, ATP5IF1, ATP5MC2, ATP5MC3, ATP5ME, ATP5MF, ATP5MG, ATP5MJ, ATP5MK, ATP5PB, ATP5PD, ATP5PF, ATP6V0B, ATP6V0C, ATP6V0E1, ATP6V1F, ATP6V1G1, ATP8A1, ATP9B, ATR, ATRAID, ATRX, ATXN1, ATXN10, ATXN7, AUH, AURKAIP1, AUTS2, AVL9, B2M, B4GALT1, BABAM2, BACH2, BANF1, BAX, BAZ1A, BAZ1B, BAZ2A, BBLN, BBS9, BBX, BCAP31, BCAS3, BCL11B, BCL2, BCL7C, BCLAF1, BCR, BDP1, BEX2, BEX4, BHLHE40, BICRAL, BIN1, BIN2, BIRC6, BLOC1S1, BLTP1, BMAL1, BOD1L1, BPTF, BRAF, BRD10, BRD4, BRK1, BRWD1, BSG, BST2, BTAF1, BTBD1, BTBD9, BTF3, BTG2, BTN3A1, BTN3A2, BUB3, C12orf57, C12orf75, C19orf53, C1GALT1, C1QBP, C1orf162, C1orf21, CA5B, CAB39, CALM1, CALM2, CALM3, CALR, CAMK1D, CAMK2D, CAMK4, CAMKMT, CAND1, CANX, CAP1, CAPN2, CAPN7, CAPNS1, CAPRIN1, CAPZA1, CARD11, CARD16, CASK, CASP1, CASP4, CASP8, CAST, CBLB, CBX3, CCAR1, CCDC107, CCDC12, CCDC57, CCDC85B, CCDC88C, CCDC91, CCL4, CCL5, CCM2, CCND2, CCNDBP1, CCNH, CCNI, CCNK, CCNL1, CCNT2, CCNY, CCR7, CCSER2, CCT3, CCT7, CD164, CD2, CD226, CD244, CD247, CD27, CD300A, CD37, CD3D, CD3E, CD3G, CD44, CD46, CD47, CD48, CD5, CD52, CD53, CD55, CD6, CD63, CD69, CD7, CD74, CD81, CD8A, CD96, CD99, CDC14A, CDC27, CDC42EP3, CDC42SE2, CDC50A, CDC73, CDK11A, CDK12, CDK13, CDK17, CDK2AP2, CDK6, CDKAL1, CDKN1B, CDKN2D, CDR2, CEBPB, CEBPD, CELF1, CELF2, CEMIP2, CENPC, CEP192, CEP350, CEP78, CEP85L, CEP95, CERT1, CFL1, CFLAR, CHCHD10, CHCHD2, CHD1, CHD2, CHD3, CHD4, CHD6, CHD8, CHD9, CHIC2, CHST11, CHST12, CIAO2B, CIB1, CIRBP, CISD3, CITED2, CKLF, CLASP1, CLASP2, CLDND1, CLEC2B, CLEC2D, CLIC1, CLIC3, CLINT1, CLIP1, CLIP4, CLK1, CLSTN1, CLTC, CMC1, CMIP, CMTM3, CMTM7, CNBP, CNN2, CNOT1, CNOT2, CNOT4, CNOT6L, CNST, CNTRL, COA1, COG5, COMMD1, COMMD10, COMMD6, COMMD7, COP1, COPA, COPE, COPS6, COPS9, CORO1A, COTL1, COX14, COX4I1, COX5A, COX5B, COX6A1, COX6B1, COX6C, COX7A2, COX7A2L, COX7B, COX7C, COX8A, COXFA4, CPD, CPQ, CPSF6, CPT1A, CRBN, CREB1, CREBBP, CREBRF, CREBZF, CREM, CRIP1, CRLF3, CRY1, CSGALNACT2, CSNK1A1, CSNK1D, CSNK1G3, CST7, CSTB, CTBP1, CTCF, CTDNEP1, CTDSP1, CTDSPL2, CTNNB1, CTSC, CTSD, CTSS, CTSW, CUL1, CUL3, CUL4A, CUL5, CUTA, CUX1, CWC15, CWF19L2, CX3CR1, CXCR4, CYBA, CYC1, CYFIP2, CYLD, CYP20A1, CYRIB, CYTH1, CYTIP, DAD1, DAZAP2, DBI, DBNL, DCAF5, DCAF7, DCK, DCTN3, DCTN4, DCXR, DDHD1, DDIT4, DDOST, DDT, DDX17, DDX3X, DDX6, DECR1, DEK, DENND1A, DENND1B, DENND4A, DENND4C, DENND6A, DERL1, DGKA, DGKD, DGKZ, DGUOK, DHRS7, DHX36, DHX9, DIAPH1, DIAPH2, DICER1, DIDO1, DIP2A, DIP2B, DIPK1A, DLG1, DMTF1, DNAJB14, DNAJB6, DNAJC1, DNAJC3, DNAJC8, DNM1L, DNM2, DOCK10, DOCK11, DOCK2, DOCK8, DOK2, DPP8, DPYD, DRAP1, DSTN, DTHD1, DUSP1, DUSP2, DUT, DYM, DYNC1H1, DYNLL1, DYNLRB1, DYNLT1, DYRK1A, ECD, ECPAS, EDF1, EEF1A1, EEF1B2, EEF1D, EEF1G, EEF2, EFCAB14, EFHD2, EFR3A, EHMT1, EID1, EIF1, EIF2S2, EIF2S3, EIF3A, EIF3E, EIF3F, EIF3G, EIF3H, EIF3I, EIF3K, EIF3L, EIF4E3, EIF4G2, EIF4G3, EIF5A, ELF1, ELF2, ELMO1, ELOB, ELOC, ELOVL5, ELP4, EMB, EMC4, EML4, EMP3, ENO1, EOMES, EP300, EPB41, EPC1, EPC2, EPS15, ERAP1, ERAP2, ERBIN, ERC1, ERGIC3, ERH, ERICH1, ERN1, ERP29, ERP44, ESCO1, ESYT2, ETNK1, ETS1, EXOC2, EXOC4, EXOC6B, EZR, F2R, FAAH2, FAAP20, FAF1, FAM120A, FAM120B, FAM133B, FAM13B, FAR1, FARS2, FAU, FBL, FBXL17, FBXL20, FBXL5, FBXO11, FBXO33, FBXO34, FBXW11, FBXW5, FBXW7, FCGR3A, FCHSD2, FCMR, FCRL3, FCRL6, FERMT3, FGD3, FGFBP2, FGR, FIS1, FKBP11, FKBP1A, FKBP2, FKBP5, FKBP8, FLI1, FLNA, FLT3LG, FMNL1, FNBP1, FNBP4, FNDC3A, FNDC3B, FOS, FOSB, FOXJ3, FOXN2, FOXN3, FOXO1, FOXP1, FRYL, FTH1, FTL, FTO, FUBP1, FUS, FXR1, FXYD5, FYB1, FYN, G2E3, G3BP1, G3BP2, G6PD, GAB3, GABARAP, GABARAPL1, GABARAPL2, GABPB1, GADD45B, GADD45GIP1, GAK, GALNT10, GALNT11, GAPDH, GATAD2A, GATAD2B, GBF1, GBP2, GBP5, GCC2, GGNBP2, GHITM, GIGYF2, GIMAP4, GIMAP7, GIT2, GK5, GLCCI1, GLG1, GLIPR1, GLRX, GLS, GMDS, GMFG, GNA13, GNAI2, GNAI3, GNAS, GNB1, GNB2, GNG2, GNG5, GNLY, GNPTAB, GOLGA4, GOLGB1, GOLM2, GOLPH3, GON4L, GPATCH8, GPBP1, GPBP1L1, GPCPD1, GPHN, GPI, GPR65, GPRIN3, GPSM3, GPX1, GPX4, GRAMD1A, GRAP2, GRB2, GSK3B, GSPT1, GSTP1, GTF2A2, GTF2B, GTF2I, GTF3A, GTF3C1, GUK1, GYPC, GZMA, GZMB, GZMH, GZMK, GZMM, H1-10, H1-2, H1-4, H2AZ1, H3-3A, H3-3B, H4C3, HBP1, HCST, HDDC2, HEBP2, HECA, HECTD1, HECTD4, HELZ, HERC1, HERC2, HERC4, HERPUD1, HERPUD2, HIF1A, HIGD2A, HINT1, HIPK1, HIPK3, HIVEP2, HIVEP3, HLA-A, HLA-B, HLA-C, HLA-DPA1, HLA-DPB1, HLA-DRB1, HLA-DRB5, HLA-F, HMGA1, HMGB2, HMGN1, HMGN2, HMGN3, HMGN4, HMOX2, HNRNPA0, HNRNPA1, HNRNPH1, HNRNPU, HOOK3, HOPX, HPCAL1, HSP90AB1, HSPA5, HSPA8, HSPA9, HSPB1, HSPD1, HSPE1, HTT, HUWE1, ICAM3, ICE1, ID2, IDH2, IDS, IFI16, IFI27L2, IFITM1, IFITM2, IFNGR1, IGF2R, IKZF1, IKZF2, IKZF3, IL10RA, IL18RAP, IL2RB, IL2RG, IL32, IL6ST, IL7R, ILF2, ILF3, ILKAP, ILRUN, IMMP2L, IMP3, IMPDH2, INO80, INO80D, INPP4A, INPP4B, INPP5D, INVS, IQGAP1, IQGAP2, IREB2, IRF1, IRF2BP2, ISCU, ISG20, IST1, ITCH, ITFG1, ITGA4, ITGA6, ITGAL, ITGB1, ITGB1BP1, ITGB2, ITGB7, ITK, ITPKB, ITPR2, ITSN2, JAK1, JAK2, JAKMIP2, JARID2, JAZF1, JMJD1C, JPT1, JTB, JUN, JUNB, JUND, KANSL1, KAT2B, KAT6A, KAT6B, KAT7, KCNAB2, KDELR1, KDELR2, KDM2A, KDM3B, KDM4C, KDM5A, KDM6A, KDM7A, KIDINS220, KIF13B, KIF21A, KIF5B, KIFAP3, KIR2DL3, KIR3DL1, KIR3DL2, KLF12, KLF13, KLF3, KLHL24, KLRB1, KLRC1, KLRC3, KLRD1, KLRF1, KLRG1, KMT2A, KMT2C, KMT2E, KPNA1, KPNA4, KPNB1, KRAS, KRT10, KRTCAP2, LAG3, LAMP1, LAMTOR1, LAMTOR4, LAMTOR5, LAPTM5, LARP4B, LATS1, LBH, LBR, LCOR, LCORL, LCP1, LDHA, LDHB, LDLRAP1, LEF1, LEPROTL1, LGALS1, LIME1, LITAF, LLGL2, LMAN1, LMAN2, LMBR1, LMBRD1, LNPEP, LONP2, LPCAT1, LPGAT1, LPIN2, LPP, LRBA, LRCH3, LRPAP1, LRPPRC, LRRFIP1, LRRFIP2, LSM14A, LSM7, LSP1, LSR, LTB, LUC7L, LUC7L3, LY6E, LYAR, LYN, LYST, MACF1, MAF1, MAGOH, MAL, MALT1, MAML2, MAN1A1, MAN1A2, MAN2A1, MAP1LC3B, MAP2K2, MAP2K4, MAP3K1, MAP3K2, MAP3K4, MAP3K5, MAP3K8, MAP4, MAP4K4, MAP4K5, MAPK1, MAPK14, MAPK8, MAPKAP1, MAPKAPK2, MAPRE2, MARCHF6, MARCHF7, MARK3, MATK, MAX, MAZ, MBD5, MBNL1, MBNL2, MBP, MBTPS1, MCL1, MCM9, MCOLN2, MCPH1, MCRIP1, MCTP2, MCUB, MDFIC, MDH2, MDM2, MDM4, MECP2, MED10, MED13, MED13L, MED15, MED23, MEF2A, MEGF9, METRNL, METTL26, MFNG, MFSD6, MGAT4A, MGAT5, MGST3, MIA3, MICOS13, MICU2, MIEN1, MIER1, MIF, MKLN1, MLF2, MLLT10, MLLT3, MLLT6, MMP24OS, MNAT1, MOB1A, MON2, MORC3, MORF4L2, MPP7, MRPL10, MRPL20, MRPL33, MRPL41, MRPL43, MRPL54, MRPL57, MRPS21, MRPS34, MRPS6, MSI2, MSL2, MSN, MT-ATP6, MT-CO1, MT-ND6, MT2A, MTDH, MTERF4, MTPN, MTR, MTREX, MXD4, MXRA7, MYBL1, MYC, MYCBP2, MYDGF, MYH9, MYL12A, MYL12B, MYL6, MYLIP, MYO1F, MYO1G, MYO5A, MYO9A, MYO9B, MZT2A, MZT2B, N4BP1, N4BP2L2, NAA15, NAA38, NAA50, NACA, NAP1L1, NAP1L4, NAPA, NBAS, NBPF19, NCALD, NCBP2AS2, NCK1, NCK2, NCKAP1L, NCOA1, NCOA2, NCOA3, NCOA7, NCOR1, NCOR2, NCR1, NCR3, NDEL1, NDFIP1, NDUFA1, NDUFA11, NDUFA12, NDUFA13, NDUFA2, NDUFA3, NDUFA5, NDUFA6, NDUFAB1, NDUFB1, NDUFB10, NDUFB11, NDUFB2, NDUFB4, NDUFB7, NDUFB9, NDUFC1, NDUFS5, NDUFS7, NDUFS8, NECAP2, NEDD8, NEDD9, NEK7, NELL2, NEMF, NF1, NFAT5, NFATC2, NFATC3, NFE2L2, NFKB1, NFKBIA, NFKBIZ, NGLY1, NHERF1, NHP2, NIBAN1, NIN, NINJ1, NIPBL, NKG7, NKTR, NLRC3, NLRC5, NLRP1, NME2, NOP53, NOP58, NOSIP, NPC1, NPDC1, NPEPPS, NPM1, NR1D2, NR2C2, NR3C1, NRDC, NRF1, NSA2, NSD1, NSD3, NSF, NSMAF, NSMCE1, NSMCE2, NSMCE3, NT5C2, NT5C3A, NUCB1, NUCB2, NUFIP2, NUP153, NUP210, NUP214, NUP98, NUTF2, OAZ1, OCIAD2, ODF2L, OGA, OGT, OLA1, OPA1, OPTN, ORAI1, OS9, OSBPL3, OSBPL8, OSBPL9, OST4, OSTC, OSTF1, OTUB1, OXNAD1, P2RY8, P4HB, PA2G4, PABPC1, PABPC4, PACS1, PAFAH1B1, PAG1, PAIP2, PAK2, PAM, PAN3, PAPOLA, PARK7, PARP14, PARP15, PARP4, PARP8, PASK, PAXX, PBRM1, PBXIP1, PCBP1, PCED1B, PCGF5, PCM1, PCMTD1, PCNX1, PCNX2, PCSK7, PDAP1, PDCD4, PDCD5, PDCD6, PDCD6IP, PDE3B, PDE4D, PDE7A, PDGFD, PDIA3, PDIA6, PDS5A, PDS5B, PDXDC1, PDZD8, PEBP1, PELI2, PET100, PFDN5, PFN1, PGAM1, PGLS, PHACTR2, PHB1, PHB2, PHC3, PHF11, PHF14, PHF20, PHF20L1, PHF21A, PHF3, PHIP, PHKB, PI4KA, PIAS1, PIBF1, PICALM, PIK3AP1, PIK3C2A, PIK3C3, PIK3CA, PIK3CD, PIK3IP1, PIK3R1, PIK3R5, PIM1, PIM2, PIN1, PIP4K2A, PITPNC1, PJA2, PKM, PKN1, PKN2, PLAAT3, PLAAT4, PLCB1, PLCL2, PLEK, PLEKHA1, PLEKHA2, PLP2, PNN, PNRC1, POLR2A, POLR2B, POLR2E, POLR2G, POLR2L, POLR3GL, POM121, POMP, POU2F1, PPA1, PPDPF, PPHLN1, PPIA, PPIB, PPIP5K2, PPM1B, PPP1CA, PPP1CB, PPP1R10, PPP1R12A, PPP1R15A, PPP1R16B, PPP1R18, PPP1R2, PPP1R7, PPP2R1A, PPP2R2A, PPP2R2B, PPP2R5A, PPP2R5C, PPP2R5E, PPP3CA, PPP3CB, PPP3CC, PPP4C, PPP4R3A, PPP4R3B, PPP6R2, PPP6R3, PPWD1, PRDM1, PRDM2, PRDX1, PRDX2, PRDX5, PRDX6, PRELID1, PREX1, PRF1, PRKACB, PRKAR2A, PRKCA, PRKCB, PRKCH, PRKCQ, PRKDC, PRKRIP1, PRKX, PRMT1, PRP4K, PRPF40A, PRPF8, PRR13, PRRC2B, PRRC2C, PRSS23, PSAP, PSMA1, PSMA5, PSMA6, PSMA7, PSMB1, PSMB10, PSMB3, PSMB6, PSMB8, PSMB9, PSMC5, PSMD4, PSMD8, PSME1, PSME2, PSME4, PSPC1, PTAR1, PTBP2, PTBP3, PTEN, PTGDR, PTGER4, PTK2B, PTMA, PTMS, PTP4A1, PTP4A2, PTPN1, PTPN11, PTPN12, PTPN18, PTPN2, PTPN22, PTPN4, PTPRA, PTPRC, PTPRCAP, PTPRE, PTPRJ, PTS, PUF60, PUM1, PUM2, PXN, PYCARD, PYHIN1, PYURF, QKI, QTMAN, R3HDM1, R3HDM2, R3HDM4, RAB10, RAB11B, RAB1A, RAB1B, RAB22A, RAB27A, RAB29, RAB2A, RAB37, RAB3GAP2, RAB5IF, RAB6A, RAB8A, RAB8B, RABAC1, RABEP1, RABGAP1L, RAC1, RAC2, RACK1, RAD23B, RAD51B, RALBP1, RALGAPA1, RALGAPA2, RALGAPB, RAN, RANBP2, RAP1A, RAP1B, RAP1GAP2, RAP1GDS1, RAP2B, RAPGEF1, RAPGEF2, RASA2, RASA3, RASAL3, RASGRP1, RASSF1, RASSF3, RASSF5, RB1, RB1CC1, RBBP4, RBCK1, RBIS, RBL2, RBM25, RBM26, RBM3, RBM33, RBM39, RBM6, RBM8A, RBMS1, RBX1, RC3H1, RC3H2, RCAN3, RCOR3, REEP5, REL, RELCH, RELL1, REPS1, RER1, RERE, RESF1, REV3L, REX1BD, RFC1, RFTN1, RFX3, RFX7, RGCC, RGS10, RGS19, RHOA, RHOC, RHOF, RHOG, RHOH, RIC1, RICTOR, RIF1, RIN3, RIOK3, RIPK1, RIPOR2, RLF, RNF10, RNF115, RNF125, RNF126, RNF13, RNF138, RNF145, RNF149, RNF166, RNF167, RNF168, RNF169, RNF181, RNF19A, RNF213, RNF216, RNF38, RNF4, RNF7, RNGTT, RNPC3, RNPEPL1, RO60, ROCK1, ROMO1, RORA, RPAP2, RPIA, RPL10, RPL10A, RPL11, RPL12, RPL13, RPL13A, RPL14, RPL15, RPL17, RPL18, RPL18A, RPL19, RPL21, RPL22, RPL22L1, RPL23, RPL23A, RPL24, RPL26, RPL27, RPL27A, RPL28, RPL29, RPL3, RPL30, RPL31, RPL32, RPL34, RPL35, RPL35A, RPL36, RPL36A, RPL36AL, RPL37, RPL37A, RPL38, RPL39, RPL4, RPL41, RPL5, RPL6, RPL7, RPL7A, RPL8, RPL9, RPLP0, RPLP1, RPLP2, RPN1, RPRD2, RPS10, RPS11, RPS12, RPS13, RPS14, RPS15, RPS15A, RPS16, RPS17, RPS18, RPS19, RPS19BP1, RPS2, RPS20, RPS21, RPS23, RPS24, RPS25, RPS26, RPS27, RPS27A, RPS27L, RPS28, RPS29, RPS3, RPS3A, RPS4X, RPS4Y1, RPS5, RPS6, RPS6KA1, RPS6KA3, RPS6KA5, RPS7, RPS8, RPS9, RPSA, RPTOR, RRAS2, RRBP1, RSBN1L, RSF1, RSL1D1, RSL24D1, RSRC1, RSRP1, RSU1, RTF1, RTKN2, RTN4, RTRAF, RUNX1, RUNX3, RWDD1, S100A10, S100A11, S100A4, S100A6, S1PR1, S1PR5, SACM1L, SAFB, SAMD3, SAMHD1, SAP18, SAR1A, SARAF, SASH3, SATB1, SCAF11, SCAF4, SCAF8, SCAMP2, SCAND1, SCAPER, SCFD1, SCFD2, SCLT1, SCML4, SCP2, SDF4, SDHC, SEC11A, SEC11C, SEC24B, SEC31A, SEC61B, SEC61G, SEC63, SECISBP2, SECISBP2L, SEL1L, SELENOH, SELENOK, SELENOT, SELENOW, SELL, SELPLG, SEMA4D, SENP5, SENP6, SENP7, SEPTIN1, SEPTIN7, SERF2, SERINC1, SERINC5, SERP1, SERPINB1, SERPINB6, SERPINB9, SETD2, SETD5, SETX, SF3B1, SF3B4, SF3B5, SF3B6, SFMBT2, SFPQ, SFSWAP, SFXN1, SGMS1, SH2D2A, SH3BGRL, SH3BGRL3, SH3BP1, SH3BP5, SH3GLB1, SH3KBP1, SH3YL1, SHISA5, SHKBP1, SHOC2, SIDT1, SIK3, SIPA1, SIPA1L1, SIRT2, SIVA1, SKAP1, SKP1, SLA, SLA2, SLAIN2, SLAMF6, SLAMF7, SLC16A7, SLC20A1, SLC25A26, SLC25A3, SLC25A5, SLC25A6, SLC2A3, SLC2A4RG, SLC38A1, SLC38A2, SLC4A7, SLC71A1, SLC75A1, SLC9A9, SLCO3A1, SLFN12L, SLFN5, SLK, SLMAP, SLTM, SMAD2, SMAD3, SMAP1, SMAP2, SMARCA2, SMARCA5, SMARCC1, SMARCC2, SMC5, SMCHD1, SMDT1, SMG1, SMG6, SMU1, SMYD3, SND1, SNRK, SNRNP200, SNRPA, SNRPB, SNRPB2, SNRPC, SNRPD1, SNRPD2, SNRPD3, SNRPF, SNRPG, SNRPN, SNTB1, SNU13, SNX1, SNX13, SNX14, SNX17, SNX3, SOCS3, SOD1, SORL1, SOS1, SOS2, SP100, SP140, SP140L, SP3, SP4, SPAG9, SPCS1, SPCS2, SPCS3, SPEN, SPG11, SPIDR, SPINT2, SPN, SPOCK2, SPON2, SPPL2A, SPPL3, SPSB3, SPTAN1, SPTBN1, SQSTM1, SREK1, SRGN, SRI, SRM, SRP14, SRPK2, SRRM2, SRRT, SRSF11, SRSF4, SS18L2, SSBP3, SSBP4, SSH2, SSNA1, SSR2, SSR4, SSU72, ST13, ST3GAL1, ST6GAL1, ST8SIA4, STAG1, STAG2, STAT1, STAT3, STAT4, STAT5B, STAU1, STIM1, STIM2, STK10, STK17B, STK24, STK38, STK39, STK4, STMN3, STMP1, STOM, STRN, STT3B, STUB1, STX8, STXBP5, SUB1, SUCLG2, SUCO, SUMF1, SUMO1, SUMO2, SUMO3, SUPT3H, SUPT4H1, SUPT5H, SUPT6H, SYAP1, SYF2, SYNCRIP, SYNE1, SYNE2, SYNRG, SYTL2, SYTL3, TAB2, TACC1, TADA3, TAF1, TAF10, TAF3, TAFA1, TAGAP, TAGLN2, TALDO1, TANK, TAOK1, TAOK3, TAPBP, TASOR, TASOR2, TAX1BP1, TBC1D1, TBC1D15, TBC1D22A, TBC1D5, TBCA, TBCB, TBCK, TBL1X, TBL1XR1, TBX21, TC2N, TCERG1, TCF12, TCF25, TCF7, TECR, TENT2, TENT5C, TERF2IP, TES, TESPA1, TET2, TFDP2, TGFB1, TGFBR1, TGFBR2, TGFBR3, TGOLN2, THADA, THEMIS, THOC2, TIAL1, TIGIT, TKT, TLE4, TLE5, TLK1, TLK2, TLN1, TM9SF2, TM9SF3, TMA7, TMC8, TMED2, TMED5, TMED9, TMEM109, TMEM123, TMEM131, TMEM131L, TMEM135, TMEM14B, TMEM160, TMEM165, TMEM181, TMEM219, TMEM230, TMEM238, TMEM243, TMEM258, TMEM50A, TMEM59, TMEM87A, TMEM9B, TMF1, TMOD3, TMPO, TMSB10, TMSB4X, TMX4, TNFAIP3, TNFAIP8, TNFRSF1B, TNFSF8, TNIK, TNKS, TNKS2, TNPO1, TNPO3, TNRC6A, TNRC6B, TOB1, TOMM20, TOMM22, TOMM5, TOMM7, TOP1, TOP2B, TOR1AIP1, TOX, TPI1, TPM3, TPP2, TPR, TPST2, TPT1, TRA2A, TRABD2A, TRADD, TRANK1, TRAPPC1, TRAPPC10, TRAPPC9, TRAT1, TRERF1, TRIM22, TRIM28, TRIM33, TRIM44, TRIP12, TRIR, TRMT112, TRPC4AP, TRPM7, TSC22D3, TSEN54, TSPAN5, TSPO, TSPYL2, TSTD1, TTC14, TTC17, TTC3, TTC38, TTC39C, TUBA1A, TUBA1B, TUBA4A, TUBB, TUFM, TULP4, TUT4, TUT7, TWF2, TXK, TXN, TXNL4A, TYROBP, UBA52, UBA6, UBAC2, UBALD2, UBAP1, UBB, UBC, UBE2E3, UBE2G1, UBE2H, UBE2K, UBE2L3, UBE2L6, UBE2M, UBE3A, UBE3C, UBE4A, UBL3, UBL5, UBQLN1, UBR1, UBR2, UBR3, UBR4, UBR5, UBXN1, UBXN4, UCP2, UFC1, UHMK1, UHRF2, UMAD1, UPF2, UQCR10, UQCR11, UQCRB, UQCRC1, UQCRFS1, UQCRH, UQCRQ, USP10, USP11, USP14, USP15, USP16, USP24, USP25, USP28, USP3, USP33, USP34, USP36, USP47, USP48, USP7, USP8, USP9X, UTRN, UTY, UVRAG, UXT, VAMP5, VAMP8, VASP, VAV3, VCL, VCP, VDAC1, VDAC2, VIM, VIRMA, VMP1, VOPP1, VPS13A, VPS13B, VPS13C, VPS13D, VPS26A, VPS28, VPS36, VPS37B, VPS4B, VPS53, VPS8, VRK2, VTI1A, VWA8, WAC, WAPL, WDFY1, WDR1, WDR26, WDR33, WDR37, WDR43, WDR7, WDR70, WDR82, WDR83OS, WHAMM, WIPF1, WNK1, WTAP, WWOX, WWP1, WWP2, XKR6, XPO1, XPO6, XPR1, XRN1, XRN2, YAF2, YBX1, YES1, YME1L1, YPEL3, YPEL5, YTHDC1, YWHAB, YWHAQ, ZAP70, ZBTB1, ZBTB20, ZBTB35, ZBTB38, ZBTB44, ZBTB7A, ZC3H11A, ZC3H13, ZC3HAV1, ZCCHC2, ZCCHC7, ZDHHC20, ZEB1, ZEB2, ZFAND3, ZFAND6, ZFC3H1, ZFP36L2, ZFR, ZFX, ZHX2, ZMAT2, ZMYM2, ZMYND11, ZNF148, ZNF207, ZNF217, ZNF22, ZNF292, ZNF331, ZNF33A, ZNF394, ZNF407, ZNF428, ZNF451, ZNF638, ZNF644, ZNF652, ZNF708, ZNF721, ZNF800, ZNHIT1, ZNRF2, ZRANB2, ZSWIM6, ZYX, ZZEF1
Column: 44321_2025_338_MOESM3_ESM.xls-DEG_clusters_All_cells-Unnamed_1

Genes (1786): AAK1, ABCB1, ABHD14B, ABHD17A, ABI1, ABI3, ABLIM1, ABRACL, ABTB3, ACAP2, ACBD6, ACIN1, ACP1, ACSL3, ACTB, ACTG1, ACTN4, ACTR2, ACYP2, ADAM10, ADAR, ADD1, ADD3, ADGRE5, ADGRG1, ADK, ADNP, ADRB2, ADRM1, ADSL, ADSS2, AEBP2, AFF1, AFF4, AGAP1, AGO3, AGPAT4, AGTPBP1, AHNAK, AIP, AKAP13, AKAP9, AKNA, AKT3, ALDOA, ALKBH7, ALOX5AP, ALYREF, ANAPC11, ANAPC16, ANK3, ANKIB1, ANKRD11, ANKRD12, ANKRD17, ANKRD36, ANKRD36C, ANKRD44, ANP32B, ANXA1, ANXA2, ANXA5, AOAH, AP2B1, AP2M1, AP2S1, AP3B1, APBB1IP, APH1A, APMAP, APOBEC3G, APOL6, APRT, AQR, ARAP2, ARB2A, ARF5, ARF6, ARFGEF1, ARHGAP15, ARHGAP25, ARHGAP26, ARHGDIA, ARHGDIB, ARHGEF3, ARHGEF6, ARID1B, ARID2, ARID4B, ARID5B, ARIH1, ARL15, ARL4C, ARL6IP4, ARL6IP5, ARLN, ARPC1B, ARPC2, ARPC3, ARRB2, ASCC3, ASH1L, ASXL1, ATAD2B, ATF7IP, ATF7IP2, ATG5, ATM, ATOSA, ATP11B, ATP1A1, ATP2B1, ATP2B4, ATP5F1A, ATP5F1C, ATP5F1D, ATP5F1E, ATP5IF1, ATP5MC2, ATP5MC3, ATP5ME, ATP5MF, ATP5MG, ATP5MJ, ATP5MK, ATP5PB, ATP5PD, ATP5PF, ATP6V0B, ATP6V0C, ATP6V0E1, ATP6V0E2, ATP6V1F, ATP6V1G1, ATP8A1, ATP9B, ATR, ATRAID, ATRX, ATXN1, ATXN10, ATXN7, AURKAIP1, AUTS2, AVL9, B2M, B4GALT1, BABAM2, BACH2, BAX, BAZ1A, BAZ2A, BBLN, BBS9, BBX, BCAP31, BCAS3, BCL11B, BCL2, BCL7C, BCLAF1, BCR, BDP1, BEX2, BHLHE40, BICRAL, BIN1, BIN2, BIRC6, BLTP1, BMAL1, BOD1L1, BPTF, BRAF, BRD10, BRD4, BRK1, BRWD1, BSG, BST2, BTAF1, BTBD1, BTBD9, BTF3, BTG2, BTN3A1, BTN3A2, C12orf57, C12orf75, C19orf53, C1QBP, C1orf162, C1orf21, CA5B, CAB39, CALM1, CALM2, CALM3, CALR, CAMK1D, CAMK2D, CAMK4, CAMKMT, CANX, CAP1, CAPN7, CAPNS1, CAPRIN1, CAPZA1, CARD11, CARD16, CASK, CASP1, CASP4, CASP8, CAST, CBLB, CBX3, CCAR1, CCDC107, CCDC85B, CCDC88C, CCDC91, CCL4, CCL5, CCNI, CCNL1, CCNT2, CCNY, CCR7, CCSER2, CCT3, CCT7, CD164, CD2, CD226, CD247, CD27, CD300A, CD37, CD3D, CD3E, CD3G, CD44, CD46, CD47, CD48, CD52, CD53, CD55, CD63, CD69, CD7, CD74, CD81, CD96, CD99, CDC14A, CDC42SE2, CDC50A, CDC73, CDK11A, CDK12, CDK13, CDK17, CDK2AP2, CDKAL1, CDKN2D, CDR2, CEBPB, CEBPD, CELF2, CEMIP2, CENPC, CEP350, CEP85L, CERK, CFL1, CFLAR, CHCHD10, CHCHD2, CHD1, CHD2, CHD3, CHD4, CHD6, CHD8, CHD9, CHIC2, CHST11, CHST12, CIAO2B, CIB1, CIRBP, CITED2, CKLF, CLASP1, CLASP2, CLDND1, CLEC2D, CLIC1, CLIC3, CLINT1, CLIP1, CLIP4, CLK1, CLTC, CMC1, CMIP, CMTM3, CMTM7, CNBP, CNN2, CNOT1, CNOT2, CNOT4, CNOT6L, CNPY3, CNST, CNTRL, COG5, COMMD10, COMMD6, COP1, COPA, COPE, COPS6, COPS9, CORO1A, COTL1, COX14, COX4I1, COX5A, COX5B, COX6A1, COX6B1, COX6C, COX7A2, COX7A2L, COX7B, COX7C, COX8A, COXFA4, CPD, CPQ, CPSF6, CREB1, CREBBP, CREBRF, CREBZF, CRIP1, CRTC3, CRY1, CSGALNACT2, CSNK1A1, CSNK1D, CSNK1G3, CST7, CSTB, CTDNEP1, CTDSPL2, CTNNB1, CTSC, CTSD, CTSW, CUL3, CUL4A, CUL5, CUTA, CUX1, CWF19L2, CX3CR1, CYBA, CYCS, CYFIP2, CYLD, CYRIB, CYTH1, CYTIP, DAD1, DAZAP2, DBI, DBNL, DCAF5, DCTN3, DCXR, DDHD1, DDIT4, DDOST, DDT, DDX17, DDX3X, DDX3Y, DDX6, DENND1A, DENND1B, DENND4A, DENND4C, DENND6A, DGKA, DGKD, DGUOK, DHRS7, DHX36, DHX9, DIAPH1, DIAPH2, DICER1, DIDO1, DIP2A, DIPK1A, DLG1, DMTF1, DNAJB14, DNAJC1, DNAJC3, DNAJC8, DNM2, DOCK10, DOCK11, DOCK2, DOCK8, DOK2, DPYD, DRAP1, DSTN, DTHD1, DUSP1, DUSP2, DUT, DYM, DYNC1H1, DYNLL1, DYNLRB1, DYRK1A, ECD, EDF1, EEF1A1, EEF1B2, EEF1D, EEF2, EFCAB14, EFHD2, EFR3A, EHMT1, EID1, EIF1, EIF2S2, EIF3A, EIF3E, EIF3F, EIF3G, EIF3H, EIF3I, EIF3K, EIF3L, EIF4E3, EIF4G2, EIF4G3, EIF5A, ELF1, ELF2, ELMO1, ELOB, ELOVL5, ELP4, EMB, EMC4, EML4, EMP3, ENO1, EP300, EPB41, EPC1, EPC2, EPS15, ERAP1, ERBIN, ERC1, ERGIC3, ERH, ERICH1, ERN1, ERP29, ESYT2, ETNK1, ETS1, EXOC2, EXOC4, EXOC6B, FAAP20, FAF1, FAM107B, FAM120A, FAM120B, FAM133B, FAM13B, FAM177A1, FAR1, FARS2, FAU, FBL, FBXL17, FBXL20, FBXL5, FBXO11, FBXO33, FBXO34, FBXW11, FBXW7, FCGR3A, FCHSD2, FCMR, FCRL6, FGD3, FGFBP2, FGR, FIS1, FKBP2, FKBP5, FKBP8, FLI1, FLNA, FLT3LG, FNBP1, FNBP4, FNDC3A, FNDC3B, FOS, FOSL2, FOXJ3, FOXN3, FOXO1, FOXP1, FRYL, FTH1, FTL, FTO, FUBP1, FUS, FXYD5, FYB1, FYN, G3BP1, GAB3, GABARAP, GABARAPL2, GADD45B, GADD45GIP1, GALNT10, GALNT11, GAPDH, GATAD2A, GATAD2B, GBF1, GBP2, GBP5, GCC2, GGNBP2, GHITM, GIGYF2, GIMAP4, GIMAP7, GIT2, GLCCI1, GLG1, GLIPR1, GLIPR2, GLRX, GLS, GMDS, GMFG, GNA13, GNAI2, GNB1, GNB2, GNG2, GNG5, GNLY, GNPTAB, GOLGA4, GOLGB1, GON4L, GPATCH8, GPBP1L1, GPCPD1, GPHN, GPI, GPR65, GPRIN3, GPSM3, GPX1, GPX4, GRAP2, GRB2, GSK3B, GSPT1, GSTP1, GTF2A2, GTF2I, GTF3A, GTF3C1, GUK1, GYG1, GYPC, GZMA, GZMB, GZMH, GZMK, GZMM, H1-10, H1-4, H2AZ1, H3-3A, H3-3B, H4C3, HBP1, HCST, HECA, HECTD1, HECTD4, HELZ, HERC1, HERC4, HIF1A, HIGD2A, HINT1, HIPK1, HIVEP2, HIVEP3, HLA-A, HLA-B, HLA-C, HLA-DPA1, HLA-DPB1, HLA-DRB1, HMGN1, HMGN2, HMGN3, HNRNPA0, HNRNPA1, HNRNPH1, HNRNPU, HOOK3, HOPX, HPCAL1, HSP90AA1, HSP90AB1, HSPA5, HSPA8, HSPB1, HSPE1, HUWE1, ICAM3, ICE1, ID2, IER2, IFI16, IFITM1, IFITM2, IFNGR1, IGF2R, IKZF1, IKZF3, IL10RA, IL12RB2, IL18R1, IL18RAP, IL2RB, IL2RG, IL32, IL6ST, IL7R, ILF2, IMMP2L, IMP3, INO80D, INPP4A, INPP4B, INPP5D, INVS, IQGAP1, IQGAP2, IRF1, ISCU, ISG20, ITCH, ITFG1, ITGA4, ITGA6, ITGAL, ITGB1, ITGB2, ITK, ITPKB, ITPR2, ITSN2, JAK1, JARID2, JAZF1, JMJD1C, JTB, JUN, JUNB, JUND, KANSL1, KAT2B, KAT6A, KAT6B, KCNAB2, KDM2A, KDM3B, KDM4C, KDM5A, KDM6A, KDM7A, KIDINS220, KIF13B, KLF12, KLF13, KLF3, KLF9, KLHL24, KLRB1, KLRC1, KLRD1, KLRG1, KMT2A, KMT2C, KMT2E, KPNA4, KPNB1, KRT10, KRTCAP2, LAG3, LAMTOR1, LAMTOR4, LAPTM5, LARP4B, LBR, LCOR, LCORL, LCP1, LDHA, LDHB, LDLRAP1, LEF1, LEPROTL1, LGALS1, LIME1, LITAF, LMAN2, LMBR1, LMBRD1, LNPEP, LONP2, LPCAT1, LPGAT1, LPIN2, LPP, LRBA, LRPPRC, LRRFIP1, LSM14A, LSM7, LSP1, LSR, LTB, LUC7L3, LY6E, LYAR, LYST, MACF1, MAF1, MAGOH, MAL, MALT1, MAML2, MAN1A1, MAN1A2, MAN2A1, MAP2K2, MAP2K4, MAP3K1, MAP3K2, MAP3K4, MAP3K5, MAP3K8, MAP4, MAP4K4, MAP4K5, MAPK1, MAPK8, MAPKAP1, MAPRE2, MARCHF6, MARCHF7, MARK3, MATK, MAZ, MBD5, MBNL1, MBNL2, MBP, MCL1, MCM9, MCTP2, MCUB, MDFIC, MDH2, MDM4, MEAF6, MECP2, MED10, MED13, MED13L, MED15, METRNL, METTL26, MGAT4A, MGAT5, MGST3, MIA3, MICOS13, MICU2, MIER1, MIF, MKLN1, MLF2, MLLT3, MLLT6, MMP24OS, MNAT1, MON2, MPP7, MRPL10, MRPL20, MRPL41, MRPL54, MRPL57, MRPS21, MRPS6, MSI2, MSL2, MSN, MT-ATP6, MT2A, MTERF4, MTR, MYBL1, MYC, MYCBP2, MYDGF, MYH9, MYL12A, MYL12B, MYL6, MYO1F, MYO1G, MYO5A, MYO9B, MZT2A, MZT2B, N4BP1, N4BP2L2, NAA38, NAA50, NACA, NAP1L1, NAP1L4, NBAS, NBDY, NBPF19, NCALD, NCBP2AS2, NCK2, NCKAP1L, NCOA1, NCOA2, NCOA7, NCOR1, NCOR2, NCR3, NDFIP1, NDUFA1, NDUFA12, NDUFA2, NDUFA3, NDUFA6, NDUFAB1, NDUFB10, NDUFB11, NDUFB2, NDUFB4, NDUFB7, NDUFB9, NDUFC1, NDUFS5, NDUFS7, NDUFS8, NEDD8, NEDD9, NEK7, NELL2, NEMF, NF1, NFAT5, NFATC2, NFATC3, NFE2L2, NFKB1, NFKBIA, NFKBIZ, NGLY1, NHERF1, NHP2, NIBAN1, NIN, NINJ1, NIPBL, NKG7, NKTR, NLRC5, NLRP1, NME2, NOP53, NOP58, NOSIP, NPC1, NPEPPS, NPM1, NR1D2, NR3C1, NR4A2, NRDC, NRF1, NSA2, NSD1, NSD3, NSF, NSMCE1, NSMCE2, NSMCE3, NT5C3A, NUCB2, NUFIP2, NUP210, NUP98, OAZ1, OCIAD2, ODF2L, OGA, OGT, OPA1, ORAI1, OSBPL8, OSBPL9, OST4, OSTC, OSTF1, OTUB1, OXNAD1, P2RY8, P4HB, PA2G4, PABPC1, PACS1, PAFAH1B1, PAG1, PAIP2, PAK2, PAM, PAN3, PARK7, PARP14, PARP15, PARP4, PARP8, PASK, PAXX, PBRM1, PBXIP1, PCBP1, PCED1B, PCGF5, PCM1, PCMTD1, PCNX1, PCNX2, PCSK7, PDAP1, PDCD4, PDCD6, PDCD6IP, PDE3B, PDE4B, PDE4D, PDE7A, PDGFD, PDIA3, PDIA6, PDS5A, PDS5B, PDXDC1, PDZD8, PEBP1, PELI2, PET100, PFDN5, PFN1, PGAM1, PGLS, PHACTR2, PHB2, PHC3, PHF20, PHF20L1, PHF21A, PHF3, PHIP, PHKB, PI4KA, PIAS1, PIBF1, PICALM, PIK3CA, PIK3IP1, PIK3R1, PIK3R5, PIM1, PIM2, PIN1, PIP4K2A, PITPNC1, PJA2, PKM, PKN2, PLAAT4, PLAC8, PLCB1, PLCL2, PLEK, PLEKHA2, PNN, PNRC1, POLR1D, POLR2A, POLR2E, POLR2G, POLR2L, POLR3GL, POMP, PPA1, PPDPF, PPHLN1, PPIA, PPIB, PPIP5K2, PPM1B, PPP1CA, PPP1CB, PPP1R12A, PPP1R16B, PPP1R18, PPP1R2, PPP2R1A, PPP2R2B, PPP2R5A, PPP2R5C, PPP2R5E, PPP3CA, PPP3CC, PPP4C, PPP4R3A, PPP4R3B, PPP6R3, PRDM1, PRDM2, PRDX1, PRDX2, PRDX5, PRDX6, PRELID1, PREX1, PRF1, PRKACB, PRKCA, PRKCB, PRKCH, PRKCQ, PRKDC, PRKX, PRMT1, PRP4K, PRPF40A, PRPF8, PRR13, PRRC2B, PRRC2C, PRSS23, PSAP, PSMA6, PSMA7, PSMB1, PSMB10, PSMB3, PSMB6, PSMB8, PSMB9, PSMC5, PSMD4, PSMD8, PSME1, PSME2, PSME4, PSPC1, PTBP3, PTEN, PTGES3, PTK2B, PTMA, PTP4A2, PTPN1, PTPN2, PTPN22, PTPN4, PTPRA, PTPRC, PTPRCAP, PTPRJ, PUF60, PUM1, PUM2, PYHIN1, PYURF, QKI, QTMAN, R3HDM1, R3HDM2, R3HDM4, RAB11B, RAB1A, RAB27A, RAB2A, RAB3GAP2, RAB5IF, RAB6A, RAB8B, RABAC1, RABEP1, RABGAP1L, RAC1, RAC2, RACK1, RAD23B, RAD51B, RALGAPA1, RALGAPA2, RALGAPB, RAN, RANBP2, RAP1B, RAP1GAP2, RAP1GDS1, RAPGEF1, RAPGEF2, RASA2, RASA3, RASAL3, RASGRF2, RASGRP1, RASSF1, RASSF3, RB1, RB1CC1, RBIS, RBL2, RBM25, RBM26, RBM3, RBM33, RBM38, RBM39, RBM6, RBM8A, RBMS1, RBX1, RC3H1, RC3H2, RCAN3, REL, RELCH, RELL1, RERE, RESF1, REV3L, REX1BD, RFC1, RFTN1, RFX3, RFX7, RGCC, RGS10, RGS19, RHOA, RHOF, RHOG, RHOH, RICTOR, RIOK3, RIPK1, RIPOR2, RLF, RNF115, RNF125, RNF126, RNF13, RNF149, RNF167, RNF169, RNF19A, RNF213, RNF216, RNF38, RNF4, RNF7, RNGTT, RO60, ROCK1, ROMO1, RORA, RPAP2, RPIA, RPL10, RPL10A, RPL11, RPL12, RPL13, RPL13A, RPL14, RPL15, RPL17, RPL18, RPL18A, RPL19, RPL21, RPL22, RPL22L1, RPL23, RPL23A, RPL24, RPL26, RPL27, RPL27A, RPL28, RPL29, RPL3, RPL30, RPL31, RPL32, RPL34, RPL35, RPL35A, RPL36, RPL36A, RPL36AL, RPL37, RPL37A, RPL38, RPL39, RPL4, RPL41, RPL5, RPL6, RPL7, RPL7A, RPL8, RPL9, RPLP0, RPLP1, RPLP2, RPRD2, RPS10, RPS11, RPS12, RPS13, RPS14, RPS15, RPS15A, RPS16, RPS17, RPS18, RPS19, RPS2, RPS20, RPS21, RPS23, RPS24, RPS25, RPS26, RPS27, RPS27A, RPS27L, RPS28, RPS29, RPS3, RPS3A, RPS4X, RPS4Y1, RPS5, RPS6, RPS6KA3, RPS6KA5, RPS7, RPS8, RPS9, RPSA, RPTOR, RRAS2, RSF1, RSL1D1, RSL24D1, RSRC1, RSRP1, RTKN2, RTN4, RTRAF, RUNX1, RUNX3, RWDD1, S100A10, S100A11, S100A4, S100A6, S1PR5, SACM1L, SAMD3, SAMHD1, SAP18, SARAF, SATB1, SBDS, SCAF11, SCAF8, SCAND1, SCAPER, SCFD1, SCFD2, SCLT1, SCML4, SCP2, SDF4, SEC11A, SEC11C, SEC24B, SEC31A, SEC61B, SEC61G, SEC63, SECISBP2, SECISBP2L, SELENOH, SELENOK, SELENOW, SELL, SELPLG, SEMA4D, SENP5, SENP6, SENP7, SERF2, SERINC1, SERINC5, SERP1, SETD2, SETD5, SETX, SF3B1, SF3B4, SF3B5, SF3B6, SFMBT2, SFPQ, SFSWAP, SFXN1, SGMS1, SH2D1A, SH2D2A, SH3BGRL3, SH3GLB1, SH3KBP1, SHISA5, SHOC2, SIDT1, SIK3, SIPA1L1, SIVA1, SKAP1, SKP1, SLA, SLA2, SLAMF6, SLC16A7, SLC20A1, SLC25A26, SLC25A3, SLC25A5, SLC25A6, SLC2A3, SLC38A1, SLC38A2, SLC4A7, SLC9A9, SLCO3A1, SLFN12L, SLFN5, SLK, SLMAP, SLTM, SMAD2, SMAD3, SMAP1, SMAP2, SMARCA2, SMARCA5, SMARCC1, SMARCC2, SMC5, SMCHD1, SMDT1, SMG1, SMG6, SMYD3, SND1, SNRK, SNRNP200, SNRPB, SNRPB2, SNRPC, SNRPD1, SNRPD2, SNRPD3, SNRPF, SNRPG, SNRPN, SNTB1, SNX17, SNX3, SOCS3, SOD1, SORL1, SOS1, SOS2, SP100, SP140, SP140L, SP3, SPAG9, SPCS1, SPEN, SPG11, SPIDR, SPINT2, SPN, SPOCK2, SPON2, SPPL2A, SPPL3, SPTAN1, SPTBN1, SREK1, SRGN, SRI, SRM, SRP14, SRPK2, SRRM2, SRSF11, SRSF2, SRSF4, SRSF9, SS18L2, SSBP3, SSBP4, SSH2, SSNA1, SSR2, SSR4, SSU72, ST13, ST3GAL1, ST6GAL1, ST8SIA4, STAG1, STAG2, STAT1, STAT3, STAT4, STAT5B, STAU1, STIM1, STIM2, STK10, STK17B, STK24, STK38, STK39, STK4, STMN3, STMP1, STT3B, STUB1, STXBP5, SUB1, SUCLG2, SUCO, SUMF1, SUMO1, SUMO2, SUPT3H, SUPT4H1, SUPT5H, SYAP1, SYF2, SYNCRIP, SYNE1, SYNE2, SYNRG, SYTL2, SYTL3, TAB2, TACC1, TAF1, TAF10, TAFA1, TAGLN2, TANK, TAOK3, TAPBP, TASOR, TASOR2, TAX1BP1, TBC1D15, TBC1D22A, TBC1D5, TBCA, TBCB, TBCK, TBL1XR1, TBX21, TC2N, TCERG1, TCF12, TCF7, TENT2, TENT5C, TERF2IP, TESPA1, TET2, TFDP2, TGFB1, TGFBR1, TGFBR2, TGFBR3, TGOLN2, THADA, THEMIS, THOC2, TLE4, TLE5, TLK1, TLN1, TM9SF2, TM9SF3, TMA7, TMC8, TMED2, TMED5, TMEM123, TMEM131, TMEM131L, TMEM14B, TMEM160, TMEM181, TMEM219, TMEM230, TMEM238, TMEM258, TMEM87A, TMF1, TMOD3, TMPO, TMSB10, TMSB4X, TNFAIP3, TNFAIP8, TNFRSF1B, TNFSF8, TNIK, TNKS, TNKS2, TNPO1, TNRC6A, TNRC6B, TOMM20, TOMM22, TOMM5, TOMM7, TOP1, TOP2B, TPI1, TPM3, TPP2, TPST2, TPT1, TRA2A, TRABD2A, TRADD, TRANK1, TRAPPC1, TRAPPC10, TRAPPC9, TRAT1, TRERF1, TRIM22, TRIM33, TRIM44, TRIP12, TRIR, TRMT112, TRPC4AP, TRPM7, TSC22D3, TSEN54, TSPO, TSTD1, TTC14, TTC17, TTC3, TTC38, TTC39C, TUBA1A, TUBA1B, TUBA4A, TUBB, TUFM, TULP4, TUT4, TUT7, TXK, TXN, TXNL4A, TYROBP, UBA52, UBAC2, UBALD2, UBB, UBC, UBE2G1, UBE2H, UBE2K, UBE2L3, UBE2L6, UBE2M, UBE3A, UBL3, UBL5, UBQLN1, UBR1, UBR2, UBR3, UBR4, UBR5, UBXN1, UBXN4, UCP2, UFC1, UHMK1, UMAD1, UPF2, UQCR10, UQCR11, UQCRB, UQCRFS1, UQCRH, UQCRQ, USP15, USP24, USP25, USP3, USP33, USP34, USP36, USP47, USP48, USP7, USP8, USP9X, UTRN, UTY, UVRAG, UXT, VAMP5, VAMP8, VAV3, VCL, VDAC2, VIM, VMP1, VOPP1, VPS13A, VPS13B, VPS13C, VPS13D, VPS28, VPS37B, VPS4B, VTI1A, VWA8, WAC, WAPL, WDR26, WDR33, WDR37, WDR43, WDR7, WDR70, WDR83OS, WIPF1, WNK1, WWOX, WWP1, WWP2, XKR6, XPO1, XPO6, XPR1, XRN1, YAF2, YBX1, YES1, YME1L1, YPEL3, YTHDC1, YWHAB, YWHAQ, ZBTB1, ZBTB16, ZBTB20, ZBTB35, ZBTB38, ZBTB44, ZC3H11A, ZC3HAV1, ZCCHC7, ZDHHC20, ZEB1, ZEB2, ZFAND3, ZFAND6, ZFC3H1, ZFP36, ZFP36L2, ZFR, ZHX2, ZMAT2, ZMYM2, ZMYND11, ZNF148, ZNF207, ZNF217, ZNF292, ZNF331, ZNF407, ZNF428, ZNF451, ZNF638, ZNF644, ZNF652, ZNF683, ZNF708, ZNF800, ZNRF2, ZRANB2, ZSWIM6, ZZEF1
Column: 44321_2025_338_MOESM3_ESM.xls-DEG_clusters_TRDV2-Unnamed_1

Paper: PMC12808275 (part 2 of 3)
